Paper: PMC4660437
Gene lists read by software from the paper's tables and supplementary files (Rummagene). Names were converted to human gene symbols, whatever the organism studied; row order is not kept.

Column: oby0023-1729.nxml--Putative_gene
Caption: between the A allele of rs1558902 (FTO) and higher binge eating frequency at age 1**4**  Associations between frequency of binge eating in adolescence and genetic variants reliably related to BMIP valueNEGR1TNNI3KPTBP2SEC16BTMEM18RBJ/ADCY3/POMCFANCLLRP1BCADM2ETV5GNPDA2SLC39A8FLJ35779/HMGCRZNF608HMGA1TFAP2BLRRN6CRPL27ABDNFMTCH2FAIM2MTIF3PRKD1NRXN3MAP2K5GPRC5BSH2B1FTOMC4RKCTD15QPCTL/GIPRTMEM160
Genes (30): KCTD15 MTCH2 RPL27A BDNF OCA2 NEGR1 TNNI3K SEC16B PTBP2 FANCL LINGO2 TFAP2B CADM2 MTIF3 TMEM160 MC4R NRXN3 FAIM2 GNPDA2 MAP2K5 TMEM18 HMGA1 PRKD1 FTO ZNF608 SH2B1 ETV5 LRP1B SLC39A8 GPRC5B
